Source: Rummagene, which extracts columns of genes from supplementary tables. Genes are given as human symbols even where the study used another organism, and not in the table's order.

Genes (6): FUT2, TCN1, FUT6, TCN2, HP, CUBN
Column: ddx071.nxml--Meta-analysis
Caption: and reached GWAS significance on meta-analysis (P = 1.2×10−23 and P = 8.3×10−17, respectively) (**Table 2**)  Association analysis of stage I and II samples from independent cohorts and final meta-analysisPS Children (N = 534)BP5841356FUT6FUT2146576418CUBNTCN1TCN25.5 × 10−7

Genes (8): CLYBL, CUBN, MMUT, TCN2, CD320, FUT2, CPS1, TCN1
Column: ddx071_supp.docx-4-Unnamed_3
Caption: based on cryptic relatedness plus duplicated samples, or due to unavailable phenotype data, respectively (**Supplementary Material, Fig. S1**)  Click here for additional data file

Paper: PMC5886186
